Paper: PMC12162330
Source: Rummagene, which extracts columns of genes from supplementary tables. Genes are given as human symbols even where the study used another organism, and not in the table's order.

Column: fmolb-12-1615524.nxml-TABLE_2-Gene
Genes (7): RFX5, F2R, IKZF2, VEGFA, S100B, S1PR2, NAB1
